Paper: PMC4045154
Source: Rummagene, which extracts columns of genes from supplementary tables. Genes are given as human symbols even where the study used another organism, and not in the table's order.

Column: fphar-05-00133.nxml--Homeobox_genes
Caption: Table **1**  Examples of target genes downstream of homeobox genes required for the regulation of endothelial functionsPro-ang0iogenicHOXA3HOXA9HOXB5HOXB3HOXD3MEOX2PROX1Anti-angiogenicHHEXHOXD10HOXA5
Genes (10): HOXB3 HOXA3 HOXD10 HOXA5 HOXD3 HHEX MEOX2 PROX1 HOXA9 HOXB5
